Paper: PMC9467399
Gene lists read by software from the paper's tables and supplementary files (Rummagene). Names were converted to human gene symbols, whatever the organism studied; row order is not kept.

Column: aging-14-204242-s003.xls-Sheet1-Unnamed_1
Caption: FDR > 0.05 when comparing CRC without liver metastasis to CRC with liver metastasis (**Supplementary Table 2**)
Genes (239): ABCA12 ADORA2B AFAP1L2 AIMP1 ALDH1A1 ALG10 ALG5 ANAPC7 ANXA2 AP1S3 APOB APOOL ARF6 ARHGAP5 ARL2BP ASPH ATP11A ATP1B3 ATP6AP2 ATP6V0E1 AXL BCCIP BMAL2 BMP7 BNIP3 BROX C16orf54 C1orf56 C3orf70 C5orf22 C6orf62 CARMIL1 CASP2 CAV2 CCL13 CCSER2 CDC42SE1 CDC42SE2 CDC50A CDH1 CDK1 CDKN2A CDV3 CFAP300 CLDN1 CLIC4 CMTM6 COCH CP CSNK2A1 CTTN CXCL8 CYB5B CYB5R1 CYP51A1 DCST2 DHFR DHRS7 DHRS7B DLG5 DNAJC21 DOCK5 DTL E2F5 ECHDC3 ECI2 EEF1AKMT2 EFEMP1 EFNA5 EGLN3 EIF3F EMC7 EPPK1 ERG28 ERO1A ETS1 ETV5 ETV6 EZR FAM169A FAM76A FANCD2 FCF1 FGD6 FGFR2 FLCN FLRT3 FRMD5 GAD1 GJB2 GJB6 GMPR GRSF1 GULP1 H1-2 H2AC11 H2AC8 H2BC12 H2BC21 H2BC5 H2BC9 H4C8 HMGA2 HMGCS1 HNMT HOXA1 HPGDS HS3ST1 IER3IP1 IGF2BP3 IKBIP IL1RAP IMPACT KCNJ2 KICS2 KIF18A KLK6 KLK8 KLRC3 KMT2A KRT19 LACTB2 LARP4B LEMD1 LYSMD1 MACC1 MAGT1 MELTF METTL9 MIS18A MIX23 MME MPC2 MRPL47 MRPS15 MTAP MYH7B MZT1 NALF1 NOG NPC1L1 NQO1 NT5E NUCKS1 OSGIN2 PANK2 PARL PEG10 PGK1 PHLDA1 PIGX PIP4K2A PLPBP POU2AF3 PPP2R2C PPP3CA PRELID3B PRNP PROM2 PRRC2C PSPH PTPN12 RAB3IP RAB7A RAC1 RAD54B RAP1GDS1 RDH10 RDX REEP3 RGCC RHEB RHNO1 RIT1 RNF141 RNF144B RPAIN RPL39L RPS15A RRAS2 RSRC1 RWDD2B RXYLT1 SCD SCG3 SDE2 SEL1L SERPINB9 SKAP2 SKP2 SLC16A4 SLC26A9 SLC2A1 SLC35G2 SLC41A2 SLITRK6 SNRPD1 SPA17 SPC24 SPP1 SQLE SRD5A3 SRGAP2C SSTR1 STIP1 STRN3 STX3 SUCLG2 TAF9B TCP11L1 TESC TFG TFPI TGFA THAP5 TM2D1 TM4SF1 TM9SF3 TMED6 TMEM11 TMPRSS3 TNKS2 TOR1AIP1 TRAM1 TRIM59 TRNP1 TTC9 TWF1 UBE2I ULBP2 UTP23 VDAC3 VSIG10 WNT5A YBX3 YIPF4 YWHAE ZFYVE21 ZNF770

Column: aging-14-204242-s003.xls-Sheet1-Unnamed_6
Caption: FDR > 0.05 when comparing CRC without liver metastasis to CRC with liver metastasis (**Supplementary Table 2**)
Genes (191): ABCA5 ADAM33 AFF4 ALMS1 ANKRD28 ANKRD36 ARHGEF7 ARID2 ASXL1 ATP2A3 ATP5F1C ATP8A1 ATP8B1 ATRX BMPR2 BRD4 CA1 CA4 CALD1 CAND1 CBX3 CCDC152 CCL19 CCNL1 CDK13 CEBPA CELF2 CES3 CFLAR CHD9 CIRBP CLDN8 COL16A1 COL1A2 COL3A1 CREBZF DYNC1H1 EED EHF ELAPOR2 ENC1 EWSR1 FAM107A FASTKD2 FBXW12 FCRL5 FLRT2 FNBP1 FNBP4 FOXP1 FUBP1 GABBR1 GABRE GNAS GOLGA8A GOLGA8B GPATCH2 GSPT1 HNRNPD HOXD10 IFI44 IGF1 IGFBP4 IL33 ITPKB JMJD1C KMT2E LENG8 LMO7 LRATD1 LRRK2 LUC7L3 MACROD1 MAGEA3 MAGEA6 MALSU1 MBNL1 MBNL2 MCOLN2 MCTP2 MINDY1 MLLT3 MS4A1 MS4A12 MZT2B N4BP2L2 NAA25 NAMPT NASP NBL1 NBPF10 NDUFS8 NFAT5 NFIB NKTR NLN NLRP2 NPIPB3 NR4A3 NREP NSMCE4A OGN OGT PDE4C PELI1 PHYKPL PKN2 PNISR PPP1R12B PRR11 PTGDS PTPRC PTPRD RAB11FIP3 RAB18 RALGAPA2 RASEF RASSF2 RBM15 RBM25 RBM6 RESF1 REV3L RIOK3 RNF213 RORA RPA4 RPL10 RSF1 RSRP1 SAMD9L SATB2 SCAF11 SCAF4 SELENOP SEMA6A SEMA6D SF1 SFPQ SFRP1 SKIL SLC22A3 SLC25A27 SLC26A2 SLC26A3 SLC7A8 SLC8A1 SLC9A2 SMCHD1 SNRPN SNX5 SON SPG7 SRRM2 STAB1 SYMPK TAF15 TAF1D TCEA3 TCF12 TGFBR1 THSD7A TMEM47 TPSAB1 TRMT13 TSPOAP1 TYMP UBE2D3 UBXN4 UGGT2 UGP2 USP25 USP34 USP9X VIM VMP1 VPS13B VPS13C WSB1 ZBTB20 ZC3H7B ZDHHC21 ZMAT1 ZMYM2 ZNF160 ZNF207 ZNF302 ZNF432 ZNF721 ZNF91 ZSCAN18
